Paper: PMC4628661
Gene lists read by software from the paper's tables and supplementary files (Rummagene). Names were converted to human gene symbols, whatever the organism studied; row order is not kept.

Column: JOPH2015-584854.nxml--Gene_symbol
Caption: altered expression included HMOX1, TFR2, TFR1, FTHL17, FTMT, FTH1, FTL, ABCB6, HIF1A, and MFI2 (**Table 2**)  List of genes with altered expression involved in iron ion homeostasisHMOX1FTLFTMTFTH1FTHL17ABCB6TFR2TFR1MFI2HIF1A
Genes (10): HMOX1, MELTF, FTL, FTMT, TFRC, TFR2, ABCB6, FTH1, HIF1A, FTHL17
